Source: Rummagene, which extracts columns of genes from supplementary tables. Genes are given as human symbols even where the study used another organism, and not in the table's order.

Genes (5): PXDN EPO LPO TPO MPO
Column: 1471-2148-8-101.nxml--Superfamily
Caption: database for all available completed mammalian genomes using the pre-defined orthologues identified in Ensembl [**5**]  Representative mammalian heme peroxidase sequences used in this studyMPOEPOLPOTPOPXDN

Paper: PMC2315650
